Source: Rummagene, which extracts columns of genes from supplementary tables. Genes are given as human symbols even where the study used another organism, and not in the table's order.

Genes (40): NRG1 TIMP2 IL1B ANG CTSB HGF SERPINE1 MMP10 MMP14 IL15 IGFBP4 TNFRSF11B MMP12 EGFR PLAUR PIGF TIMP1 FAS IGFBP7 MMP1 TNFRSF1A CXCL8 SERPINE2 IGFBP3 AREG CXCL5 IL6 MMP3 EREG FGF2 FGF7 KITLG CXCL1 CXCL2 CXCL12 IL1A CCL20 ICAM3 ICAM1 IGFBP6
Column: 41467_2021_22746_MOESM5_ESM.xlsx-Supplementary_Table_1D-Gene
Caption: To assess the role of MIR3**1**  Supplementary Data 1

Genes (46): CCL26 MMP1 ANG MMP13 IL7 NRG1 TNFRSF1A IGFBP4 EREG PIGF PLAUR TIMP2 IGFBP2 SERPINE1 CXCL2 CCL20 FGF2 EGFR IGFBP3 AREG HGF TIMP1 SERPINE2 MMP10 ICAM1 KITLG CXCL5 IL1B CXCL12 ICAM3 MMP14 IL15 IL1A CXCL1 MMP3 NGF TNFRSF11B EGF FAS IL6 CXCL8 FGF7 IGFBP7 IGFBP6 CTSB MMP12
Column: 41467_2021_22746_MOESM7_ESM.xlsx-Supplementary_Table_3B-Gene
Caption: has been implicated in several cytoplasmic processes, such as translation or mRNA stability among others**3**  Supplementary Data 3

Genes (598): AXL DCTN2 SPON2 ADAM10 GOT1 RPL6 MVP CLIC4 BGN HSPA5 NID1 ARPC4 MMP1 P3H1 SERPINA1 TXN RPL3 SERPINB8 COLEC12 DBI S100A13 COL5A2 PTPRG COL5A1 IDH1 PRDX4 FRAS1 SVEP1 RPS12 PKM PURA ITGB1 GNPTG GNB1 GMFB GPI ENO1 CLEC3B CSTB LAMA2 GREM1 GALNT10 UBE2L3 SOD1 CD59 RPS20 HSPH1 THBS2 TMSB10 PRCP PSMA7 PAMR1 MXRA8 MRC2 GGH WDR1 PSMD6 SPOCK1 NRP1 EIF4A1 CALM1 EFEMP1 LUM IGFBP7 LTBP3 HLA-C PLOD1 YWHAG PDIA6 STMN1 MMP10 UCHL1 CDH2 LAMA4 CTSS PODN UBE2V1 TLN1 ACLY AHNAK PPIA ST13 PSMB3 NRCAM HSP90AB1 RNH1 MFGE8 CDCP1 ANXA6 CHID1 GANAB PLOD3 NIBAN2 HTRA1 HSPA4 ANXA5 RPS28 ACTB ALDOA SPTBN1 RPL11 HSP90AA1 LAMA5 TNC PDLIM7 RPL12 NPM1 SPARC OAF CFH NAMPT CALD1 GM2A SCUBE3 CTHRC1 TFPI2 OLFML3 TPP1 ADAM19 ATP6AP1 COL6A3 CTSC CRTAP CFL1 FSCN1 IGF2 MMP14 PRDX2 NPC2 WNT5A KPNB1 CSPG4 YWHAB CCT3 HMGB1 PRDX1 SOD3 XYLT1 ULBP2 PTN IQGAP1 ALDH9A1 THBS1 COL11A1 ITM2B SDCBP TAGLN TUBA1B UBA1 GSPT1 HNRNPA2B1 SEMA5A AEBP1 GBA1 WARS1 NFASC PSMB5 PRDX5 RCN3 NPEPPS CCN1 RPLP2 RPS8 MINPP1 DKK1 TGFB1 SRPX2 SFRP1 PLEC CNDP2 TIMP3 ERH GALNT5 NUCB1 CCDC80 PSMA6 IGFBP3 RPS9 PLS3 HEXB XRCC5 KCTD12 CTSD ICAM5 MATN2 PRKAR1A LMAN2 LAMB1 PSME1 NUCB2 TGFBI ISLR MEGF6 CCT2 YWHAH SEMA7A RPL35A TXNDC5 SERPINH1 LDHA PDIA3 COMP BMP2 MGAT5 PTPRS PDCD6IP TFPI SRPX PPIB SPP1 COL15A1 SERPINB6 HYOU1 PNP ACTR2 BSG CEMIP PGK1 CCT8 OS9 NT5E PRSS23 FST C1R CTSK SDC4 CLTC CPA4 PLAUR CTSZ PCMT1 AGRN EIF4H CAPZA1 FBN1 XRCC6 RPS11 PGLS RPL27 MASP1 COL1A1 CXCL12 MIF PA2G4 HAPLN1 USP5 IL6ST ZYX EEF1G MDH2 ANGPTL4 PSME3 SERPINE2 TAGLN2 ARPC2 VEGFC C3 SDF4 NID2 RPS2 TUBB4B VIT PAM LGALS1 AREG GSTO1 RPS25 PFN1 HSPA1B PDGFRB FUCA2 EXT1 GALNT6 VASN ACTN4 MAP1B RPSA RPS18 TXNDC17 PVR LGALS3BP CRIM1 LTBP2 PLOD2 P4HB ACTR3 ECE1 RCN1 TOR1B TPM4 CLSTN3 SECTM1 ASPH SPTAN1 CD109 ATIC FBN2 IGFBP4 CTSB PXDN LTBP1 RPLP0 QPCT CSRP1 DCBLD2 VCL CLEC11A COL12A1 CLIC1 MFAP2 METRNL MXRA5 RPL14 LOXL4 MGAT1 ERAP1 HNRNPA1 STC1 TKT PTK7 IL11 HEXA CCT5 PSMA5 ICAM1 FHL1 CACYBP RPS3 SLC3A2 LIF G3BP1 MYL6 COL7A1 PSAT1 PYGB BMP1 ADAM9 ERP44 PLAT AKR1B1 LAMB2 PCOLCE GAPDH GLO1 HLA-A TNFRSF12A RPL10A CDH13 SERPINB7 BST1 FSTL1 MMP2 RPL5 APLP2 SEMA3A MTPN PSMA1 EPRS1 RPL7A ARCN1 DKK3 CLU TNFAIP6 THBS3 IGFBP5 FLNA SERPINE1 HSPA13 NTM FBLN2 HGF LRP1 RPS27A HSPB1 YWHAQ PGRMC1 RPS16 GPC1 GRN FN1 TPI1 COL3A1 MAT2A SLIT2 FBLN7 OSCAR PLIN3 PABPC1 PSMB1 ACP3 APP PEBP1 DDX39B TXNRD1 PGAM1 ALDOC CALR CFL2 STC2 OTUB1 NBL1 LDLR HSP90B1 YWHAZ COL1A2 PSAP CCT6A SIL1 PLTP FBLN1 PTPRK STIP1 RPL30 FBLN5 HNRNPD SND1 CORO1B MDH1 SRGN EMILIN1 RPL4 LASP1 QSOX1 ILF3 RNASE4 DPYSL2 ACTN1 ANXA2 COL18A1 PDCD1LG2 RPS19 CD44 ANPEP DSTN FAM3C CSF1 COL6A2 MAP4 CANT1 IL6 RPL13 DAG1 EFEMP2 RPL10 PAPPA TCP1 LAMC1 ITGA2 NRP2 GAS6 DYNC1H1 TPM1 HSPG2 HNRNPK GLA B2M FLNC NES CDH11 VIM SERPINB2 LDHB GNS IGF2R LMNA CHST14 TUBA1A EXT2 B4GALT5 ECM1 NAP1L1 S100A11 S100A6 RPL18A SYNCRIP NME1 CALU TFRC ERP29 PDIA4 LOXL2 SET SIRPA ROBO1 VCAN CLMP MMP3 ITGA3 YWHAE PGD INHBA ATP6AP2 HSPA8 SERPINF1 S100A4 TPM3 CBR1 CMPK1 PEA15 MYH9 DBN1 PTX3 TNFRSF11B COTL1 HS3ST3B1 UGDH EZR ANXA1 ATRN RPL15 TIMP1 MSN LOXL3 CTSL SH3BGRL3 FLT1 TUBB ADAMTSL1 PRKCSH EEF1B2 RPS4X HMGA1 RRBP1 ADAM17 LGALS3 FLNB GDF15 TIMP2 RGMB PLAU RDX LOXL1 MMP19 SERPING1 PSMA2 ITGA5 C1RL SSC5D DCN RPL18 TALDO1 G6PD GSTP1 CLSTN1 CST3 CPQ NUCLEOLIN PSMB2 LOX LMAN1 COL6A1 PCDH18 CORO1C EMILIN2 CXCL1 PCBP1 CLTA FLRT3 CD248 S100A10 EEF2 RACK1 IGFBP6 PDGFRA DNAJB9 ENPP1 PPIC FKBP10 ARPC1B CAP1 ARPC3 MYDGF PSG5 NME2 GSN VCP PARK7 NRG1 ADAMTS4 SUMF2 GALNT2 CXCL8 CCT7 GDI2 COL4A2 C1S TRHDE MOXD1 EEF1D PRDX6 TWSG1 ENPP2 ARHGDIA ALCAM EIF5A CAVIN1 B4GALT1 UGP2
Column: 41467_2021_22746_MOESM6_ESM.xlsx-Suppl_Table_2A-Gene_names
Caption: protein level, we knocked down MIR31HG in BJ ER:BRAF cells and induced senescence by 7**2**  Supplementary Data 2

Genes (1411): ALCAM PSMC4 PTK7 SMC1A BLVRB ADAM9 ARHGAP1 DBNL USP29 RPL7 LIMA1 CHD2 ENO1 TPI1 DUT RPS9 TPM2 RPL34 PPIC MFGE8 C9 THBS1 NTNG1 PSAT1 NOG LYPD3 PSMD4 NID2 GOT2 PROCR SPON2 SRP9 NRG1 EEA1 OSCAR LTBP3 VGF WDR1 RPS14 ARSJ MFAP4 PAM MMP19 VCP ELOB EEF1D ATP1B3 SDC4 CBS PSMA3 OMD ADAM15 GMFB PCNA HMCN1 RPS3 RPS8 EIF3F ACVR1B BGN SEMA5A TNFSF15 CTNNA1 IL1B SCG2 CCDC50 ULBP2 GDF15 THOP1 ANOS1 ITM2B VEGFA LGALS1 TNFRSF21 B4GALT1 OLFML2A HSPG2 TXNDC12 DSTN SH3BGRL CALU HPX LGMN PGLYRP4 PSMA4 PRDX3 RPL32 SERPINB2 ELAVL1 CRK PTHLH PGLS RPS19 CNTN3 DCBLD2 GRB2 AXDND1 HNRNPL CD81 NRP2 CHST14 ADAMTS1 PCBP1 TALDO1 ANXA6 GART CTSC NSUN2 ASPH IARS1 PDAP1 HAGH RPL13 RPL21 MBNL1 CKAP4 HTRA1 LOX CLTC GREM1 EDIL3 GGH LRPAP1 FKBP3 PLEKHA1 ERAP1 CTSB FSTL1 ACP3 SERPINE1 ADAMTS20 CTSF EIF3B PCMT1 ISLR PKIA ANXA5 API5 RPL23 SERPINB1 XIRP1 DNAJC8 CLEC3B SBF1 ESD CHERP RPS21 GALNT4 CCT5 RASSF6 SNX12 CLTB TXNDC17 VAT1 NDUFB10 CXCL3 RPL11 MOXD1 SNED1 CAPN1 EXTL2 COPZ1 VBP1 APLP2 MXRA5 NAP1L4 DNAJB11 ACAT2 L1CAM TCP1 HSPA13 PSMB4 PDGFRB DDAH1 TOP3B FGFR1 CAPZA2 PPP1R7 TXNDC15 PSMC6 ILF2 PDGFRA MMP1 BMPER QDPR FAT1 SERPINB8 PCNT DLGAP5 BST1 COL3A1 ARSA RTRAF NHERF2 ENPP2 RPS16 ACP7 HK1 TMED10 COL15A1 THBS2 ARPC4 DUSP3 TF RARS1 FKBP14 COX6B1 RPL22 ARPC3 GUK1 NIT2 HSPD1 RPL12 FAM20B CDH4 MYDGF PTPRK RNASE4 ATRN SNX9 RPL24 LMNA ANGPTL2 NEGR1 QSOX1 SARNP CDV3 CSTB RARRES1 PTPA NPTXR PARK7 EIF3A GFPT1 PLAUR METRNL EGFR GAPDH YWHAH COL7A1 ATOX1 PPIA RSBN1L PALM2AKAP2 DAG1 ABHD16B FLT1 C3 KAZALD1 YARS1 B4GAT1 GBP1 APP TKT TIMP2 LMAN2 PSMB7 RAD23A CLIC4 PAMR1 SLC39A14 RBM8A HEBP2 THBS3 CA12 SLC3A2 GLG1 SEMA6D ATIC EXT2 COL16A1 FKBP7 BCL9L HLA-B ICAM1 TRHDE MASP1 AREG FASN CPPED1 PAPPA THBD MAP4 FBLN2 TRIM28 SNRPD2 FTL CLSTN1 COL5A1 EMILIN1 CTSZ BAG3 MYOF ESM1 FKBP9 TNC ADAM19 PLOD3 RPL14 IL6 FBN3 RPL35 OAF FBXO41 RANBP1 MAN2B1 NUCB1 LAMB2 MDH1 RRBP1 SUMF1 PXDN CTPS1 CPAP UBA2 PAFAH1B2 LXN FAP PYGL TPP1 PLOD2 PSMC1 CBR1 CCDC80 LTA4H HYOU1 EIF2B2 TMSB10 PTMS RPS3A SOD2 CXCL2 ADK HLA-A COL1A2 ARPC5 MAGED2 VIM RAB7A IGF2R RPL9 HLA-C TPP2 FAM114A1 SND1 HSPB1 PAICS FTCD HSPE1 PSMB5 PTPN11 PRG2 FBLN1 PDIA4 GPC1 SERPINB6 LTF COPE GBE1 GAS6 EIF3G AHNAK GSR CXCL5 CFAP46 COL6A1 MMP3 VPS37C FBN1 TMEM132A NPPC ADAMTS4 PLOD1 RCN3 CANT1 CNDP2 ACTR2 PSAP RPLP1 FAM220A POFUT1 ADM PSMD6 OLFML3 SRM P3H1 TNS3 PLCG1 SPARC QSOX2 VIT CCL20 SUMF2 RFTN1 RCN2 ALDH1A1 FKBP4 GNB1 ANP32B C1RL RAD23B PSMA2 PLCL2 MYL9 DNASE2 KRT9 CSF1 EIF3H CD248 KARS1 CDH13 TFPI S100A6 RPS17 UCHL1 IGFBP2 KCTD12 COL4A2 RUVBL1 ARL6IP4 TAGLN EXT1 INHBA CCT4 MAT2A A2M NDST1 ITGB6 MTHFD1L CDC42BPG SSC5D KRT1 PSME3 MAPK1 ADAMTSL4 RAN SSB GNPTG HSP90AB1 NOTCH2 RPL8 SEMA7A EIF4H MATN2 HNRNPA2B1 HINT1 PLIN3 CDC37 FAM3C COL2A1 ACP1 THBS4 PNP TMED7 MVP BABAM1 EIF5 TGOLN2 QPCT PCOLCE CHID1 DBN1 EIF6 UBR4 RPL15 C1R OLFML2B MGAT5 AK2 CORO1C NBL1 CRIM1 DYNC1H1 EFCAB7 ECM1 BMP1 OSBPL6 PTX3 SLC16A5 SCRT1 GNG12 PCDH10 IL6ST CCDC124 GALNT1 RAB6C STC1 RTN4 MYL6 FLNB RPL18A APEX1 HNRNPD PWP1 GYG1 RHOA RNASET2 ERP44 B4GALT3 NUCKS1 ACAP1 PROS1 CXCL12 RPL5 BICD2 VEGFC FLNC TBCA CD99 MCFD2 IER5 MAT2B MAPRE1 VAPA UBE2I SEMA3A CYCS VPS11 HASPIN UCHL3 FAM20C OSTF1 SEMA4C SNX6 U2AF2 PSMA7 COL12A1 CPA4 PDGFRL NSMAF COPB2 TGFBI AIMP1 CNBP PDLIM5 SIAE YWHAE CACHD1 MMP12 TWSG1 FLNA CDH11 CTHRC1 ARHGDIA TMSB4X S100A4 RBP4 SNX1 RPL6 DSP IRF2BPL SFN AHCY ALB ABCA1 COL18A1 MAP3K20 LTBP1 PDXK RNPEP NRCAM CLEC4M COLEC12 FAM76A METAP2 PTPRS AP1B1 SNRPA CBR3 CAVIN1 MAP1A BASP1 AP2A1 GALNT5 ANXA1 CCT7 PDLIM1 IGFBP3 GLRX3 FUS FH NQO1 STRAP CST3 SEMA3B APOD XRCC6 ZNF471 NENF CDH2 MDK CHST12 ABHD14B PSMB1 CTSK PVR DPYSL2 RPS13 SLIT2 NECTIN2 NPC2 CAST ABI3BP PSMB3 PDLIM7 TPD52L2 ANK3 CARS1 ARPC1B AKR1A1 PDIA6 FARSB ITGA6 STXBP5 CFH GAA PSG5 LPXN SERPING1 MTAP PSME2 PSMD2 CPD CLN5 TNFRSF10D SRPX2 YWHAG NUDC RPL27 TUBB6 RPL36 CCT6A LMAN1 NIBAN2 GSTO1 HDLBP LAMTOR5 CPNE3 PRDX1 TIMP1 G6PD COMP NME1 SYNCRIP RPL30 DPP7 USP5 ARPC5L PSMB2 LAMB1 PTN PDCD6IP MMP2 ARCN1 UFC1 RPL18 USP14 ACO1 MAP1B PRPF19 IL11 ALPK3 FKBP10 ITGAV NAGLU AP2B1 NAPA SVEP1 GLB1 CTSL BAX RTCB COL1A1 SMU1 YWHAZ ICAM5 BOLA2 ENO2 F10 IQGAP1 STAM ICOSLG CCDC81 PSMD7 EIF3D LAMP2 GDI1 UAP1 PLXNA1 TMEM130 TUT7 PGM3 CLU RPS15 SECTM1 CD44 CACYBP FN1 CUTA FBLN5 COPB1 FUCA1 HMGA1 RUVBL2 NTM PSMD9 BCCIP COL10A1 NACA CXCL8 SCP2 ATP6AP1 PRDX6 B4GALT5 LAP3 ARSB DPYSL3 LTBP2 EXOC3L4 GOT1 CLIC1 LFNG SULF1 BPNT2 ZNF569 CPB2 VPS29 APOB GSN BTF3 FLRT3 GALNT2 GLO1 SHISA5 CFAP418 DNAJB9 KRT39 PTPRU SCRN1 GOLM1 MRC2 SLC38A2 PAFAH1B3 SMC1B MGAT1 IPO5 AASDHPPT ANTXR2 GREM2 RPS5 REXO2 ANPEP RPL7A TPM1 GALNT6 GLA RPL35A ACTN1 ENPP1 ADAMTS2 DSCAM SDF4 AK1 P4HB LOXL4 PPP5C STIP1 KIRREL1 FBLN7 CLTA MDN1 P4HA1 ADI1 PRNP RGMB FKBP1A NUCLEOLIN MAN2B2 EIF2S1 FAH KHDRBS1 COL5A2 LRRC59 STK3 CCT3 BLMH HNRNPU MDH2 RO60 GLRX RPL3 CMPK1 PSMA5 LRP11 S100A11 FST GAS1 LMNB1 ACTN4 CTSS GSS PFDN2 OS9 RPL4 LRRC17 RPL10A DNAJC3 OXSR1 PODN ILF3 MEIOC UGGT1 MAPKAP1 S100A13 TPBG MTPN IGFBP6 RPL13A MANBA HAPLN1 NRP1 POFUT2 SCUBE3 IGFBP7 ADSS2 FHL1 ACLY SEMA5B SPCS3 EDF1 NUDT9 CCT2 HEXA CD55 PCDH9 CNOT12 CCT8 CDCP1 CALM1 CTSA NAGA C1S GKAP1 CCN1 MYH9 SNX2 WARS1 H4C1 SGCE KPNB1 RPS6 CHMP4B TUBB PTBP1 CTTN APOE GDI2 DPP3 EHD2 ITGB1 VARS1 SNAP23 RPS2 APOC3 NSF SERPINA1 PABPC4 PKM MAN1A1 RPS20 PPME1 UCN ITPA CSF3 AXL APEH PSMD10 PRDX5 LIF PEBP1 BTNL8 LTBP4 LAMA4 PTPRG PRKCSH RPS11 NUTF2 SHROOM4 ZYX AFP PSMA6 SF3A3 LMAN2L NRBP1 PHLDA1 LASP1 COPS5 PEA15 ADAM17 TFRC RALB MX2 LAMA5 GDPD1 CALD1 DKK3 EPRS1 LRP10 VASN SELENOM COTL1 CRTAP CNPY2 NEU1 SLC38A10 B3GNT2 GFUS DCBLD1 KAT6B ACBD3 DCTN5 CNN3 WNT5A MET ERAP2 PSMB6 EFEMP2 SH3BGRL3 MOGAT1 GANAB SEC31A LOXL1 EIF3I F3 SGTA ERP29 SPTBN1 TTLL6 RDX RPL38 TWF1 LGALS3BP EIF3L PAFAH1B1 EEF1B2 RPL27A PFN2 SUGT1 SRXN1 CTSD IGFBP4 DDAH2 XPNPEP1 P4HA2 HSPH1 HARS1 TCN2 CZIB TP53I3 SYAP1 GALNT10 PLBD2 ATP6V1A ITGA3 CSPG4 ITGA5 SERPINH1 HNRNPK FLII POSTN SH3KBP1 DROSHA PRDX2 IDH1 SKP1 G3BP1 SCUBE1 RPS23 TNFRSF11B ABRACL NEDD8 LAMA1 HERC1 B3GAT3 COL6A2 IDS DNM1L IGSF8 GBA1 TPM3 SERPINB7 CHST11 KSR2 BTD CFL1 GLOD4 SEC22B CD9 PSIP1 CTBS NES SOD1 STMN1 PPP1CB S100A10 PEPD GCLM UBR2 RPS15A IPO7 PLS3 KRT10 RANGAP1 SIL1 CLEC11A ASS1 FKBP2 LGALS3 EPHA4 ECE1 NPTN ADH5 ANGPT1 CNN2 CALR XYLT1 CHST3 AKAP12 KLKB1 UTS2 SERPINF1 PRCP ERO1A PGK1 DBI EIF4E COLGALT1 RPS12 B4GALT4 NID1 COL11A1 BLVRA EREG SMOC1 GLTP TIE1 VWA3B SPP1 POFUT4 GNAS STC2 CBX3 RPL19 LY96 TRIM4 TRIM58 ROBO1 DDX6 SDCBP CHPF2 DKK1 LUC7L2 PDGFC OSMR ETF1 LAMB4 IMPA1 IGF2 CCN2 HGF PRSS23 PPIB PPP2R1A PGRMC1 RPS18 RPS28 RACK1 PLAT CDH10 UGDH PSMC3 GAL3ST4 SEMA4B UXS1 MANF LAMP1 MARCKS HLA-G ENO3 PSMC5 CAMK2D VCAN GLUL CFL2 C1QTNF1 ESYT1 SOD3 CHRDL1 KTN1 PYGB TFG FHL2 CANX SPTAN1 CPXM2 COL5A3 GRIN2D PLEC ASAH1 COPS2 RPSA RPL28 PDCD1LG2 TXNDC5 TPR NSFL1C SPOCK1 KRT76 SFPQ SUMO1 CAP1 CAPZA1 CSRP1 LDLR ITGA4 NFASC TGFBR3 MAMDC2 SERPINE2 NPM1 UBA6 SGSH ERH PRDX4 CXCL1 THY1 FCRLB COL6A3 CEP126 KYAT3 OLA1 TTN HSPA5 PCDH18 ITGA2 FNTA UFM1 NANS CLMP MICA DNAJA1 ITGBL1 EML1 PSMD13 RSU1 GPI GM2A TAGLN2 HEXB PRSS12 NEO1 SZT2 EEF2 ADAMTS5 DCTD ANP32A JPT1 EIF4B CEMIP2 PPT1 MMP7 MMP14 TGM2 MXRA8 PPP1R14B MYLK SNRPD1 IMPDH2 SRPX PCDHGC3 PLTP RPS7 VASP NASP PTGR1 LAMC1 COPA LIN7C CORO1B MAN2A1 FBN2 HSP90AA1 BSG STAU1 PGM1 MEGF6 CAPG PDLIM2 NCBP2AS2 RPLP2 GRN UBE2L3 AGA CAND1 PHPT1 ATP6AP2 NUCB2 AHSA1 MFAP2 RECK PGD ACTBL2 CSDE1 NARS1 TLN1 B2M ALDH9A1 SRGN AZGP1 ADAM10 CRABP2 MTHFD1 FTH1 PFN1 HDGF VPS35 STAT1 GSTP1 LHCGR TNFAIP6 EIF2A LDHA FUCA2 ANGPTL4 ELOC FOCAD RCN1 PLAU HSPA4 PIK3IP1 ANG NECTIN3 STAM2 PSMC2 CNPY3 SF3A1 NT5E NLRP12 VPS26B LOXL3 TXNRD1 ENG PGAM1 PCDHGC5 CD59 ACOT7 TPM4 TWF2 SNX3 FERMT2 TFPI2 LDHB SPPL2A SPATA9 VCL GALNS TAX1BP3 UGP2 PCBP2 COPG1 AARS1 SBDS BANF1 TNFRSF12A ADGRB1 CAPNS1 PSME1 WNT5B SNRPD3 HSP90B1 NUDT5 CAPN2 PSMA1 ARPC2 PLXNB2 MGAT4B XRCC5 IGFBP5 DCTN2 ADAMTSL1 AGRN SMARCC1 KIAA0319L FLOT1 STAT5A SUSD5 TGFB1 SEMA3C FLRT2 FAM50B TPT1 FRRS1 CLSTN3 VWA1 SRI PSMD11 HSPA8 AEBP1 MINPP1 CEP57 CAPRIN1 BMP2 LRP1 ACTR3 OTUB1 SERPINA9 MGAT2 AKR1B1 TSN REV1 PRKAR1A S100A16 ALYREF MBTPS1 TIMP3 NAP1L1 TMOD3 PLA2G15 MSN LMNB2 DENND3 CD109 FRAS1 SEC24D SAE1 YWHAQ NONO FAT2 ARPC1A SFRP1 YWHAB PTGES3 RPL17 EVA1B FBXL18 TARS1 TXN GNS DARS1 EEF1G SLIT1 USO1 UBA1 CEMIP MCM5 TOR1B DCN SUB1 EMILIN2 RPS25 LAMA2 ZNF350 FZD8 PDIA3 FUT8 PDCD5 ALDOC PARVA KHSRP THSD4 CAPZB ISG15 AP2M1 CASP3 LOXL2 LAYN PDCD6 DYNC1I2 MAPK1IP1L CPQ RBM3 RNH1 PA2G4 FGFRL1 ERCC5 NPEPPS ALDOA MMP10 TUBB3 PPA1 CCDC6 LUM HNRNPAB NAMPT FMOD ERLEC1 PFDN4 EFEMP1 BAG2 C1QBP MYH14 MIF HGFAC EZR FSCN1 SERBP1 DYNC1LI2 TAF15 RHOC LARS1 RABIF
Column: 41467_2021_22746_MOESM6_ESM.xlsx-Suppl_Table_2B-Gene_names
Caption: protein level, we knocked down MIR31HG in BJ ER:BRAF cells and induced senescence by 7**2**  Supplementary Data 2

Genes (119): SRSF11 ANXA2 TRA2B KRT1 ANXA6 C1orf35 ACTB H2AC14 GAPDH MYH9 ITGA2 SERPINB2 RPL13A NUCLEOLIN RBMX RPS8 KHSRP KRT14 HSPG2 KRT74 H1-4 SRSF2 PCBP2 ELAVL1 RPS28 RPL18 SRSF7 KRT2 HNRNPM ARGLU1 H1-0 RPL3 PKM PTBP1 DDX46 HNRNPA2B1 HNRNPU P4HB RPL27A CFL1 HMGA1 HNRNPC TRA2A VIM ATP1A1 RPL6 H4C1 RNPS1 HMGA2 KRT83 SRRM1 ICAM1 KRT9 MSN SRSF1 FN1 RPL4 ANPEP DHX9 SYNCRIP LGALS1 HSPA5 LMNA HSP90AB1 FAU CKAP4 U2AF1 COL6A3 H3-3B RPL13 RPS27A RPS23 H2BC15 SNRNP27 SRSF3 SON CLTC KRT10 GANAB FUBP3 SND1 HNRNPH3 PRP4K KRT5 BCLAF1 LUC7L2 HNRNPK LUC7L3 RPN1 HNRNPA3 SRRM2 HNRNPH1 HSP90B1 PRPF38A SNRNP70 RBM39 U2AF2 YBX1 FLNA ZCCHC17 H1-5 RPS21 RPL19 PPIB MMP1 TUBA1C DDX17 SUB1 RPL15 HNRNPA1 ATP5F1A HSPA9 RPS3 RPL23A VDAC1 SRSF4 U2SURP HSPA8 KRT31
Column: 41467_2021_22746_MOESM6_ESM.xlsx-Suppl_Table_2C-Gene_names
Caption: protein level, we knocked down MIR31HG in BJ ER:BRAF cells and induced senescence by 7**2**  Supplementary Data 2

Genes (580): RPS24 HYOU1 KRT82 RAC2 HMGN1 SUB1 RPL10A LUC7L2 PRPF40A CCAR2 HSP90AB1 RECQL CCT3 CS FLG2 ACIN1 ARGLU1 SON GDF15 RPL4 EIF4H NONO RPL36 SNRNP27 ATP5F1C ATP5F1A H4C1 DSP CAV1 CALD1 SERPINH1 GNG12 C1orf35 SRRM2 ADRM1 TMEM33 KRT17 RRAS CERS2 CNBP S100A11 RRP8 P4HA1 XRN2 HADHA EEF1B2 AKAP17A EIF2S1 STT3A THRAP3 RPL23A DSG1 G3BP1 BCLAF1 PRDX3 G6PD DPM1 HNRNPH3 DAD1 HNRNPH2 ATP12A GNL3 SLC25A3 ATP1A1 ATP2C2 UBA1 VDAC2 GAPDH ILF2 YBX1 TRA2B CAPZA2 RPL15 S100A8 HP1BP3 PRDX5 RPS28 RPL35A RP9 PLOD1 RPS20 TOR1A GOT2 LASP1 VPS29 COPA H1-2 FBLN2 SPCS2 COL2A1 PPIB LRPAP1 SYNCRIP GNAI3 SSR3 TFRC LGALS1 PDLIM5 ELAVL1 ADAR PFN1 SND1 CTNND1 SLC35B2 TARDBP CCT6A CALR ALDH18A1 HSD17B4 PRDX6 ACLY MT-CO2 WDFY1 ACTN1 ICAM1 SLC25A5 ESYT1 ACOT9 MOGS CTSL RPS19 PRKCSH ZCCHC17 BLM HNRNPR GFPT1 RTN4 NSUN2 SNRPD1 HSPG2 FN1 CSDE1 TIAL1 SEC61B POR HNRNPL ARL6IP4 RPS3 YBX3 KPNB1 CMTM6 KPRP CMC1 EMILIN1 ZMPSTE24 RPS16 SRSF9 MYO1C OAT PRDX1 DKC1 EIF3M SUN2 TRA2A EEF1D STT3B RBM14 SFXN3 RPS3A UPF1 SSR4 PABPN1 PLOD3 ARL8B SRSF3 PDIA3 STC1 YWHAZ CSRP1 MMP1 HRNR PTGS2 SFXN1 COL4A2 TIMP1 SRSF2 RPL17 SACM1L SF3B3 EBNA1BP2 RNPS1 PPP1R3C RAN RPL9 THBS1 DNAJB11 FLNA FBN1 SEC11A PLOD2 SNRPD2 PSMB6 DHX15 GNAI2 HNRNPK MACROH2A1 TLN1 KRT86 PSMD2 HNRNPU RPL32 MVP RPS13 H1-5 WDR1 DCD ILF3 SNRNP200 KRT14 S100A6 CHTOP ACTN4 TMEM43 RACK1 TMED10 TUFM EIF6 NAMPT HSP90AA1 FBL SEC23A DLD HDLBP KRT75 MTDH EEF2 RPS8 CCDC71L TMED7 B2M KRT85 MEAK7 YWHAQ SLC35F6 KRT5 LMNA CDC42 SQOR THSD4 FAM161A CAPN3 TOP1 SCAF1 KPLCE SRPRA HADHB RPL27A PTGS1 SRSF4 RPS11 FKBP9 PURA RPN1 EIF3L CTSB DHX9 AP2M1 KRT35 RPS21 TGM5 JUP RPL36AL RPS6 EREG HNRNPA2B1 EIF3A RPL31 ENO1 CYB5R3 C3 PNN NOP58 SFPQ FUBP1 H3-7 COL16A1 RSRC2 ATP5F1B MRC2 MMP14 TPI1 DDX5 MTCH2 RAB2A HNRNPM SRSF1 ALDOA PKP1 RBM39 ACADVL ARPC1B BAZ1A IGFBP5 UGDH CANX ARF4 TTLL11 YWHAB CAPN2 HSPD1 LUC7L RPL11 RPL23 ACTG1 RSL1D1 SREK1IP1 RAB5C SLC16A3 COPB1 TGM2 PHF5A FUBP3 DYNC1H1 CTSZ SFN F13A1 ANXA1 RPLP0 HNRNPF FGF2 RPL35 FKBP10 RPS15A IQGAP1 MBOAT7 RPS14 SNRPC LLPH U2AF1 COL1A1 ATP2A2 KRT9 RBM43 H1-4 VTN PRP4K COL6A2 SRSF7 ITGB1 TLCD3A ANXA6 NES HSP90B1 MDH2 PLEC RPL12 LRP1 ADARB2 DDX1 EIF4B C1orf174 FMR1 CLTC TKT COPB2 U2SURP HIGD1A NCLN UGGT1 VCP MYOF HK1 RRP1 NUP93 RPL28 SEL1L RPL34 KRT1 CFL1 HMGA1 ANPEP SNRNP70 MRPS2 MOV10 SEC22B NT5E DNAJC11 CORO1B NKAP RAB1A PSMD3 DARS1 TMED9 GPATCH8 COLGALT1 RBM8A HNRNPA3 CAP1 PPIG RPL13 RPL19 RPL3 VIM RPS12 DDX46 CORO2B SMU1 COL6A1 SHMT2 RPL38 YWHAG PRPF8 MAN2A1 RARS1 RRBP1 CAD EPHX1 DDX23 FASN MRPL54 EMC2 RPS23 CYBRD1 ATP13A1 COL1A2 KRT2 RRS1 SRSF6 RPL7 H1-3 PRAF2 VDAC1 RPL14 NUCLEOLIN SEC61G MLEC YWHAE RPL37 SREK1 KHSRP GLUL HNRNPH1 RAB7A HSPA9 SLC30A7 LTBP1 ACO1 PRMT1 HMGA2 PSMB4 XRCC6 KRT10 RPL6 SEPTIN11 TCOF1 LRPPRC RPL18 ETFB ACO2 RAB1B SLC25A1 LAMB2 RPL8 LMAN1 COL6A3 IMPDH1 PDIA6 CLIC1 MSN SPCS3 ALYREF MIB2 ACTR1A CCT4 ASPH ARL6IP5 S100A10 CKAP4 ITGA2 HNRNPD IKBIP CAPZA1 RPS25 RPL27 DECR1 RPN2 RPL24 CPNE3 FSCN1 MYH9 SEC31A TNC PKM P3H1 ST18 TARS1 TUBB3 LRRC59 ZSCAN2 CACTIN SERPINB2 FBLN1 CORO1C P4HB RAVER1 FAM120A LUC7L3 CEBPB FLNC PCBP1 GPD2 YWHAH FABP5 S100A9 HNRNPAB PSMD11 CCT8 SRP72 RPS2 EIF4A1 PTBP1 CAMK2D RCN3 HLA-B IGF2BP3 HM13 GANAB MYO1D MAT2A EEF1G RAB21 RPL7A PHB2 EIF4A3 SRRM1 MYO1B H1-0 SLTM NDUFB4 RPS18 HSD17B10 SRSF5 SRSF11 PSMC5 NPM1 RSRC1 PDIA4 TSPO COPG1 PRPF38A GLG1 NDUFB3 SDHA PRKDC EZR FAU KRT78 SEC24B TFPI2 TAGLN2 RPS9 IGF2BP2 SEC63 XRCC5 RPL18A ZCCHC10 PPIA NOP56 LDHA UTS2 HMGN4 RALY PLP2 SAFB NUMA1 VARS1 COL18A1 VPS35 DDX17 CLPTM1 FBLL1 SERBP1 RPL29 PURB DDOST ALDH9A1 PABPC1 DERL1 U2AF2 HSPA5
Column: 41467_2021_22746_MOESM6_ESM.xlsx-Suppl_Table_2D-Gene_names
Caption: protein level, we knocked down MIR31HG in BJ ER:BRAF cells and induced senescence by 7**2**  Supplementary Data 2

Paper: PMC8080841
